Source: Rummagene, which extracts columns of genes from supplementary tables. Genes are given as human symbols even where the study used another organism, and not in the table's order.

Genes (48): NR2F2, ESRRA, ESRRG, NR5A1, NR2E3, NR1D2, THRB, ESRRB, NR3C2, HNF4G, NR2F1, PPARA, RARA, NR1H2, RXRB, NR2F6, RORB, ESR1, NR2C1, NR1H4, PGR, NR6A1, RARG, ESR2, RXRG, RORA, RXRA, NR0B2, NR1I2, NR1D1, AR, NR3C1, THRA, NR4A2, NR5A2, PPARD, NR4A3, NR0B1, PPARG, VDR, RARB, RORC, NR4A1, NR2C2, HNF4A, NR2E1, NR1H3, NR1I3
Column: cells-09-00900.nxml--Gene_Symbol
Caption: evolutionary groups [18]. Currently, ~35 of these possess known ligands or activators (summarized in **Table 1**)  Nuclear receptor superfamily proteins and their roles in POMC regulationNR0B1NR0B2NR1A1NR1A2NR1B1NR1B2NR1B3NR1C1NR1C2NR1C3NR1D1NR1D2NR1F1NR1F2NR1F3NR1H3NR1H2NR1H4NR1H5PVDRNR1I2NR1I3HNF4AHNF4GRXRARXRBRXRGNR2C1NR2C2NR2E1NR2E3NR2F1NR2F2NR2F6ESR1ESR2ESRRAESRRBESRRGNR3C1NR3C2PGRARNR4A1NR4A2NR4A3NR5A1NR5A2NR6A1

Paper: PMC7226830
